Paper: PMC3955684
Source: Rummagene, which extracts columns of genes from supplementary tables. Genes are given as human symbols even where the study used another organism, and not in the table's order.

Column: BMRI2014-897653.nxml--Gene_symbols
Caption: genes in the gene symbols searching (bold fonts of gene names as shown in **Table 3**)  PharmGKB-based data mining results of gene symbols of Alzheimer's disease and NCBI dbSNP-based query results for SNP number for the genes of Alzheimer's diseaseCYP2C8CYP2C9MMENCSTNSSTTFOPCMLHTR7KIF20BCSRP3LMNACTSDIDEMYH7PLNPSEN1PSEN2SCN5ATNNT2ACESIRT1APOEA2MHTR1AGSTM1GSTT1ABCB4CHRNB2ESR1GAPDHSMTHFRTFAMTNF
Genes (8): CHRNA4 ACHE CETP PTGS2 NOS2 APOC1 CYP2D6 CYP3A4

Column: BMRI2014-897653.nxml--Gene_symbols_1
Genes (9): CHAT CRP C1QB CYP2C19 BCHE CHRNA7 APP TMED10 MAPT

Column: BMRI2014-897653.nxml--Gene_symbols_2
Genes (15): TNF CYP2C9 TNNT2 GSTT1 ACE MME OPCML APOE CHRNB2 MTHFR CYP2C8 ABCB4 HTR1A SCN5A GSTM1
